Paper: PMC9003988
Source: Rummagene, which extracts columns of genes from supplementary tables. Genes are given as human symbols even where the study used another organism, and not in the table's order.

Column: 12887_2022_3262_MOESM1_ESM.docx-0-Target
Caption: phosphate buffer saline (PBS). The PBMCs were stained with antibodies against CD45 (HI30, #563,204), CD**1**  Additional file 1
Genes (7): CD14 CD19 CD34 IL7R KLRB1 KLRD1 PTPRC
